Gene lists read by software from the paper's tables and supplementary files (Rummagene). Names were converted to human gene symbols, whatever the organism studied; row order is not kept.

Genes (5): IGFBP1 IGFBP2 IGFBP7 IGFBP6 IGFBP3
Column: 12885_2023_Article_10832.nxml--Gene
Caption: the association between IGFBPs expression and 22 types of immune cell infiltration levels in **3**  Correlation between IGFBPs expression and immune cell infiltration in Pan-cancerIGFBP1IGFBP2IGFBP3IGFBP6IGFBP7

Genes (8): IGFBP2 IGFBP7 IGFBP3 IGFBP4 IGFBP6 IGFBPL1 IGFBP5 IGFBP1
Column: 12885_2023_10832_MOESM1_ESM.docx-4-Table_S5_Correlation_between_IGFBPs_expression_and_immune_cell_infiltration_in_pan-cancer
Caption: expression and gene alteration data of IGFBPs in 33 types of cancer (Additional file **1**)  Additional file 1: Table S1. The 33 cancer types in TCGA pan-cancer project. Table S2. Primer Sequences. Table S3. IGFBP6 and IGFBP7 protein expression levels across 20 cancer types in the Human Protein Atlas (HPA). Table S4. Correlation between IGFBPs expression and signal transduction pathways. Table S5. Correlation between IGFBPs expression and immune cell infiltration in pan-cancer. Table S6. Correlation between IGFBPs CNV and IGFBPs expression. Table S7. The effects of IGFBPs on cancer

Genes (6): IGFBP3 IGFBPL1 IGFBP6 IGFBP4 IGFBP5 IGFBP7
Column: 12885_2023_10832_MOESM1_ESM.docx-5-gene

Genes (7): IGFBP7 IGFBP3 IGFBP6 IGFBP5 IGFBP1 IGFBP4 IGFBP2
Column: 12885_2023_10832_MOESM1_ESM.docx-6-Table_S7_The_effects_of_IGFBPs_on_cancer

Paper: PMC10124011
